Gene lists read by software from the paper's tables and supplementary files (Rummagene). Names were converted to human gene symbols, whatever the organism studied; row order is not kept.

Genes (10): IL6, EGR1, JUN, DUSP1, IL4, PTGS2, IL1B, MYC, VEGFA, ATF3
Column: BMRI2018-9482726.nxml--Unnamed_0
Caption: system (Applied Biosystems, Carlsbad, CA, USA) was used. Primers for mRNA are listed in **Table 1**  The primers of top 10 hub genesVEGFAIL6JUNIL1BMYCIL4PTGS2ATF3EGR1DUSP1

Paper: PMC6112076
